Paper: PMC7985531
Source: Rummagene, which extracts columns of genes from supplementary tables. Genes are given as human symbols even where the study used another organism, and not in the table's order.

Column: Data_Sheet_1.docx-1-Human_Interactor
Caption: been mutated in 2.75% of the Wuhan samples and 1.37% of the Indian samples (**Supplementary Figure S1**)  Click here for additional data file
Genes (27): CEP250, EXOSC2, HDAC2, MAT2B, RHOA, GTF2F2, IDE, NUTF2, SIRT5, EXOSC8, RNF41, ARF6, PPIL3, EXOSC5, IMPDH2, EXOSC3, PRIM1, POLA1, GLA, AP2M1, FYCO1, PRIM2, POR, GNB1, GFER, SEPSECS, SIGMAR1
